Paper: PMC6938965
Source: Rummagene, which extracts columns of genes from supplementary tables. Genes are given as human symbols even where the study used another organism, and not in the table's order.

Column: main.nxml--Related_Proteins_that_Encode_Genes
Caption: could help establish a new method for early diagnosis and prognostic analysis of tumors **Table 2**  m6A Methylation-Related TumorWritersMETTL3↑↓METTL14WTAPErasersFTOALKBH5ReadersYTHDF1YTHDF2
Genes (7): WTAP, METTL3, FTO, METTL14, YTHDF2, YTHDF1, ALKBH5
